Paper: PMC10558439
Source: Rummagene, which extracts columns of genes from supplementary tables. Genes are given as human symbols even where the study used another organism, and not in the table's order.

Column: 41598_2023_Article_44124.nxml--Marker_9
Caption: In total, the mRNA expression data of 16 substantia nigra tissue generated from GSE490**3**  The ferroptosis DEGs were classified as driver, suppressor, marker and unclassified (*indicate the genes are also ferroptosis marker)PSAT1SLC2A6SLC2A8MAFGHSD17B11ZFP69BSTMN1KLHL24FTL
Genes (9): FTL, HSD17B11, KLHL24, MAFG, PSAT1, SLC2A6, SLC2A8, STMN1, ZFP69B
